Gene lists read by software from the paper's tables and supplementary files (Rummagene). Names were converted to human gene symbols, whatever the organism studied; row order is not kept.

Genes (7): CLCC1 FAM161A FSCN2 IDH3B RPGR SNRNP200 USH2A
Column: 41467_2025_62517_MOESM1_ESM.pdf-0-Primer

Genes (13): TRPC3 TRPC4 TRPC5 TRPC6 TRPC7 TRPM1 TRPM2 TRPM3 TRPM4 TRPM5 TRPM6 TRPM7 TRPM8
Column: 41467_2025_62517_MOESM1_ESM.pdf-1-Unnamed_2

Paper: PMC12350745
